Paper: PMC6189318
Source: Rummagene, which extracts columns of genes from supplementary tables. Genes are given as human symbols even where the study used another organism, and not in the table's order.

Column: fendo-09-00537.nxml--Primer
Caption: DNA. The quality and quantity of the isolated RNA was determined using Agilent Bioanalyzer 2**1**  Primer sequences for all primers used in RT-qPCRCD68CD11bCD11cCD169CD163CD206CD14CD16CD86IL-6iNOSTNFαCD36UbiquitinRPL13
Genes (9): CD14 CD163 CD36 CD68 CD86 IL6 MRC1 RPL13 SIGLEC1
